Gene lists read by software from the paper's tables and supplementary files (Rummagene). Names were converted to human gene symbols, whatever the organism studied; row order is not kept.

Genes (5): CPED1, PCDHA8, PYGB, SPDYE21, TTI2
Column: v1.xml-Table_1-Gene

Genes (39): E2F1, E2F2, EGR3, EGR4, GFI1, HINFP, HSF1, HSF2, HSF4, KLF11, KLF14, KLF16, KLF5, MAZ, MSC, MYF5, MYOG, MZF1, NFIX, NR1I3, PRDM1, SMAD3, SMAD5, SP2, SP3, SP5, SP9, TBX3, TF, ZBTB12, ZBTB14, ZBTB26, ZNF135, ZNF148, ZNF460, ZNF528, ZNF530, ZNF708, ZNF740
Column: v1.xml-Table_3-chr9_114289090C_T

Genes (59): ABTB3, ACAN, ANKRD12, ARRDC1, BLTP1, BTBD1, CCDC40, CCDC9, CGB1, CIMAP1A, COL28A1, COL6A2, CPED1, CPM, CPN2, CTU2, DGKH, DIPK1B, DMRT2, DNAAF4, DRC7, FBXL17, FBXO33, FOXO3B, GLB1L3, GRK2, HAP1, HLA-DPA1, KCNE2, KLF14, KRT3, KRTAP4-11, KRTAP4-4, MISO1, MTBP, PCDHA8, PKD1L2, PRAG1, PYGB, PYY, RARRES1, RNF44, SIGLEC1, SIPA1, SLC35G4, SNAP29, SNCG, SSUH2, TMEM131L, TMEM8B, TNK1, TNS1, TSC22D2, TTI2, USH1C, VWF, WASHC2A, ZNF492, ZNF777
Column: HUMU-2026-2471705-s001.docx-2-Gene

Genes (68): ASCL1, BHLHE22, CTCFL, E2F1, E2F4, E2F6, EGR3, ELK3, ETV4, FOXH1, GLI3, GLIS2, HES1, HES2, HES5, HINFP, KLF10, KLF11, KLF12, KLF14, KLF17, KLF2, KLF5, KLF6, MSANTD3, MYOG, NFIA, NFIC, NFIX, NKX2-4, NR1D2, NR1I3, NR2C2, OSR1, PATZ1, SMAD5, SNAI3, SP1, SP2, SP3, SP5, SP8, SP9, SPDEF, SPIC, STAT1, TBX2, TCF12, TCF3, TCF4, TCFL5, TF, TFAP2A, TFAP2B, TFAP2C, TFAP2E, TFDP1, ZBED1, ZBTB14, ZBTB33, ZBTB6, ZBTB7A, ZFP57, ZIC1, ZIC4, ZIC5, ZNF274, ZNF549
Column: HUMU-2026-2471705-s001.docx-5-chr1_10672212_C_T

Paper: PMC13601850
